Paper: PMC12494785
Gene lists read by software from the paper's tables and supplementary files (Rummagene). Names were converted to human gene symbols, whatever the organism studied; row order is not kept.

Column: 41598_2025_22369_MOESM2_ESM.xlsx-Table_S3-Table_S3_GMCK_panel_design_for_broad_targeted_sequencing
Genes (198): CYLD, RAD21, FANCC, AXIN2, CIC, PRKAR1A, CYSLTR2, CHEK2, FAT1, NF1, ERCC3, FGFR3, LZTR1, BRCA2, ZMYM3, ARID2, RBM10, ACVR1B, SOX9, STAG2, ERCC4, RNF43, ARAF, POLD1, NOTCH1, BRCA1, IRF2, NBN, AMER1, COL5A1, KEL, MET, NOTCH2, KMT2A, CDH1, MRE11, CDKN1B, CHEK1, RAD50, PIK3R1, PBRM1, LATS2, WT1, MAP3K1, PALB2, FANCA, SDHD, GNA13, POT1, TGFBR2, CDKN2A, RAD51B, B2M, MGA, SDHC, CTNNB1, EPCAM, CHD1, BRIP1, SMC3, GABRA6, CD274, KDM5C, FBXW7, PLCG1, SMARCA1, H1-4, BMPR1A, MITF, TAF1, ATRX, RECQL4, CDC27, CHD4, CREBBP, MUTYH, BAP1, DDX3X, PAX5, KEAP1, PDGFRA, MAP2K4, FGFR2, PSIP1, FANCM, TBX3, PDCD1, HGF, PRSS1, PTCH1, NTRK3, RAD51C, STK11, ARID1A, H3-5, MSH2, PMS1, FGFR1, SMAD4, ATM, SMARCB1, RAD51D, NKX3-1, ARID5B, IL6ST, ZMYM2, ERBB2, SDHB, BARD1, PHOX2B, EPHA3, CDKN1A, TLR4, TCF7L2, HLA-B, USP9X, HLA-C, RAD51, RASA1, TCF12, ASXL2, CDK12, ASXL1, PLCB4, SMARCA4, ALK, APC, BLM, ATR, ELF3, EZH2, MLH3, PIK3CG, MEN1, PIK3CA, LATS1, TP53, KIT, RECQL, DICER1, BTG2, TSC2, RET, ALB, ERCC2, PPM1D, ESR1, TSC1, FUBP1, CSDE1, GNAS, CASP8, FH, SMAD2, PTEN, MED12, KMT2C, JAK2, SMC1A, MSH3, GATA3, JAK1, FOXA1, POLQ, RB1, TBL1XR1, RPL5, EGFR, MAP2K1, NCOR1, CD70, CDKN2C, ZFHX3, NTRK1, SPTA1, SDHA, MLH1, CTCF, HLA-A, TRAF3, NF2, CHD3, EP300, MSH6, KMT2D, VHL, PMS2, AXIN1, AR, SETD2, SPEN, GREM1, ARHGAP35, KDM6A, RAD52, MTOR, GPS2, KMT2B

Column: 41598_2025_22369_MOESM2_ESM.xlsx-Table_S3-Unnamed_1
Genes (131): MAP2K2, BCL2L11, BRD4, PREX2, KLF4, WHR1, IDH1, ERBB4, MYOD1, ACVR1, EPHA7, CDK6, PARP1, RHOA, FOXL2, ERRFI1, MAP3K13, FGFR4, RXRA, PGR, IRS2, SOCS1, GSK3B, ETV6, POLE, PTPRD, PLK2, CRLF2, TGFBR1, EIF4A2, CBL, DAXX, RHEB, NFE2L2, KRAS, TP63, H3C3, PDPK1, IRF4, DNAJB1, AXL, GNA11, ARID1B, SOX17, RICTOR, SMARCD1, GNAQ, AKT1, PPP6C, SESN2, MYC, CUL3, MAPK1, MEF2B, MYCN, DNMT3B, ERG, H1-2, H3-3A, H3C2, PIK3CB, NCOA3, SDHAF2, ERBB3, IGF1R, RPL22, CCND3, PIK3CD, BCL6, BRAF, PPP2R1A, BCL10, HRAS, IDH2, LYN, SMAD3, PRDM14, GLI1, PAK5, EPHB1, HNF1A, TET1, DNMT1, CCND1, GTF2I, BCOR, CTLA4, PPP4R2, NUP93, H3C10, MAX, SOS1, DIS3, STAT3, RAC1, MST1, U2AF1, SPRED1, KNSTRN, PIK3R2, PIM1, RRAS2, ACVR2A, RAF1, EIF1AX, FOXP1, RPS6KA4, NRAS, PRKCI, JUN, MDC1, PTPRS, AKT3, RIT1, SMO, INPPL1, SUZ12, ANKRD11, PTPRT, EPAS1, CCNQ, TNFRSF14, TRAF7, GATA2, KDR, RPTOR, AKT2, SPOP, FOXO1, CDK4, TCF3

Column: 41598_2025_22369_MOESM2_ESM.xlsx-Table_S3-Unnamed_2
Genes (16): NSD1, IKZF1, SF3B1, RUNX1, CEBPA, CARD11, CD79B, RARA, XPO1, PTPN11, BCL2, SRSF2, FLT3, TET2, MYD88, CBFB

Column: 41598_2025_22369_MOESM2_ESM.xlsx-Table_S3-Unnamed_4
Genes (19): ERG, ETV6, ROS1, TMPRSS2, FGFR1, PDGFRB, EGFR, NTRK3, EWSR1, FGFR2, ALK, PDGFRA, ADGRG6, RET, FGFR3, KIT, BRAF, NTRK1, TERT

Column: 41598_2025_22369_MOESM2_ESM.xlsx-Table_S3-Unnamed_5
Genes (9): TP53, AR, PTEN, RB1, ATM, CD274, CDK12, BRCA2, BRCA1

Column: 41598_2025_22369_MOESM2_ESM.xlsx-Table_S3-Unnamed_6
Genes (9): HSD3B1, COMT, CYP2D6, TPMT, NQO1, DPYD, FGFR4, HOXB13, UGT1A1

Column: 41598_2025_22369_MOESM2_ESM.xlsx-Table_S3-Unnamed_7
Genes (84): NF2, WT1, FLT3, FGFR1, CDKN2A, NF1, FANCC, PDGFRA, INTS4, TSC1, CDK12, MDM4, EGFR, AKT2, PIK3R1, CSMD1, CCNE1, APOBEC3B, APC, LRP1B, BRCA2, ZBTB16, MYCL, MAP2K4, MEN1, BRCA1, VHL, JUN, IGF1R, PTEN, SMARCB1, FBXW7, RB1, FLT4, CDK4, ALK, CHEK2, WWOX, MET, CDKN2B, SMAD4, TP53, STK11, ARID1A, FANCA, MSH2, PDE4D, CDKN2C, TSC2, KMT2C, KRAS, GPC3, RAF1, AXIN1, PPM1D, MYC, MCL1, ERBB2, FANCD2, MLH1, MYCN, MDM2, NCOA3, KDM6A, AR, FOXA1, ATM, KIT, PIK3CA, PAX5, NKX3-1, TERT, AMER1, MITF, PRKN, SOX2, CCND1, CHD1, NTRK1, SKP2, CD274, PBRM1, SUFU, DROSHA

Column: 41598_2025_22369_MOESM2_ESM.xlsx-Table_S5-Table_S5_CHAMP_panel_design; 41598_2025_22369_MOESM2_ESM.xlsx-Table_S6-Unnamed_3
Genes (23): ATM, ERBB2, GNAS, MET, MTOR, MYC, KRAS, EGFR, ARID1A, SMAD4, BRCA2, RNF43, PIK3CA, PALB2, APC, FGFR1, CDK6, CDKN2A, TP53, NF1, TGFBR2, BRCA1, BRAF

Column: 41598_2025_22369_MOESM2_ESM.xlsx-Table_S12-Unnamed_3; 41598_2025_22369_MOESM2_ESM.xlsx-Table_S12-Unnamed_9
Genes (5): MLH1, CDKN2A, ATM, BRCA2, MSH2

Column: 41598_2025_22369_MOESM2_ESM.xlsx-Table_S13-Unnamed_2
Genes (126): EPHA3, STK11, MLH3, CTCF, HRAS, PTEN, FANCC, LPAR6, EP300, SPTA1, PTPRT, NF1, ZNF30, ERBB4, KRAS, BRCA2, COL5A1, PRSS1, RNF43, LZTR1, TP53, AXIN2, DICER1, CDKN2A, KMT2C, BLM, TAF1, RBM10, IL6ST, MAP3K1, IGF1R, KNSTRN, MSH6, ZFHX3, RAD50, BRCA1, TCF7L2, SPEN, JAK1, CHD4, ATRX, CTNNB1, ZMYM3, GNAS, FAT1, CDKN1A, KLF4, CDH1, KMT2A, SMC3, ARAF, CIC, TBX3, POLD1, FGFR1, CYP2D6, PIM1, RECQL, KDR, APC, FOXL2, H3C2, FGFR2, GNA11, ARHGAP35, MGA, FBXW7, NOTCH2, ARID1A, CHD1, TSC1, EPCAM, EGFR, MSH3, DNMT3A, KDM6A, MRE11, AR, CD70, KMT2D, CHD3, LATS2, WT1, MITF, RHOA, MTOR, ZMYM2, ERBB2, TSC2, AMER1, POLQ, EZH2, USP9X, RECQL4, KMT2B, NCOR1, TMPRSS2, MSH2, RAD51C, EIF2AK1, ACVR2A, PTCH1, CSDE1, PBRM1, SMAD4, KDM5C, U2AF1, RET, PMS1, NOTCH1, ASXL1, FANCA, FGFR3, CHEK1, PIK3CA, KIT, FANCM, ARID2, DDX3X, TGFBR2, SMARCA4, ATR, GPS2, BRIP1, BCL6, PIK3R1

Column: 41598_2025_22369_MOESM2_ESM.xlsx-Table_S14-Unnamed_6
Genes (10): RNF43, BRCA1, APC, PIK3CA, ARID1A, CDKN2A, BRCA2, TP53, KRAS, SMAD4
